Paper: PMC12721191
Gene lists read by software from the paper's tables and supplementary files (Rummagene). Names were converted to human gene symbols, whatever the organism studied; row order is not kept.

Column: main.nxml-Table_1-P450_enzymes
Genes (9): CYP1A2 CYP2A6 CYP2B6 CYP2C19 CYP2C8 CYP2C9 CYP2D6 CYP2E1 CYP3A4
